Paper: PMC2788585
Source: Rummagene, which extracts columns of genes from supplementary tables. Genes are given as human symbols even where the study used another organism, and not in the table's order.

Column: 1471-2164-10-556-S7.XLSX-Additional_file_7-Unnamed_1
Caption: of the mitotic cell cycle (see diamond nodes in Figure 5C and additional file **7**)  Additional file 7Various mRNA subsets described in the text. The table shows various mRNA subsets of the 27 cell-cycle-associated microvesicle-enriched mRNAs and 36 mRNAs identified from the patients with CRC described in the text  Click here for file
Genes (27): ANLN BORA CCAR1 CCNA2 CDK8 CDKN3 CENPE CENPF CEP55 CIT DLGAP5 ERH KIF15 KIF23 MPHOSPH9 NDC80 NEK2 NEK3 NUF2 PBK RACGAP1 RAD21 SGO2 SPIN1 TENT4B TERF1 ZWINT

Column: 1471-2164-10-556-S7.XLSX-Additional_file_7-Unnamed_4
Genes (20): ANLN BORA CCNA2 CENPE CENPF CEP55 CIT DLGAP5 KIF15 KIF23 MPHOSPH9 NDC80 NEK2 NEK3 NUF2 PBK RAD21 TENT4B TERF1 ZWINT

Column: 1471-2164-10-556-S7.XLSX-Additional_file_7-Unnamed_7
Genes (20): ANLN CCAR1 CCNA2 CDK8 CDKN3 CENPE CENPF CEP55 CIT DLGAP5 ERH KIF15 KIF23 NDC80 NEK2 NUF2 PBK RACGAP1 RAD21 ZWINT

Column: 1471-2164-10-556-S7.XLSX-Additional_file_7-Unnamed_10
Genes (7): BORA MPHOSPH9 NEK3 SGO2 SPIN1 TENT4B TERF1

Column: 1471-2164-10-556-S7.XLSX-Additional_file_7-Unnamed_13
Genes (36): ANLN BOLA3 BORA CCDC34 CCNA2 CDKN3 CENPE CENPF CENPI CENPN CEP55 CHAC2 CIT CKAP2L COQ3 DEPDC1 DLGAP5 GGCT HMMR HTATSF1 KIF14 KIF15 KIF23 KIF4A KNSTRN MIS18A MND1 NDC80 NEK2 NUF2 PBK PIMREG RACGAP1 SRSF3 ZNF326 ZWINT

Column: 1471-2164-10-556-S7.XLSX-Additional_file_7-Unnamed_16
Genes (17): ANLN BORA CCNA2 CDKN3 CENPE CENPF CEP55 CIT DLGAP5 KIF15 KIF23 NDC80 NEK2 NUF2 PBK RACGAP1 ZWINT

Column: 1471-2164-10-556-S7.XLSX-Additional_file_7-Unnamed_19
Genes (15): ANLN BORA CCNA2 CENPE CENPF CEP55 CIT DLGAP5 KIF15 KIF23 NDC80 NEK2 NUF2 PBK ZWINT

Column: 1471-2164-10-556-S4.XLSX-Additional_file_4-Unnamed_3
Caption: the similarities at the global level between the microvesicular and cellular mRNAs, we identified 2**4**  Additional file 4Two hundred and forty-one microvesicle-enriched mRNAs. The table shows 241 mRNAs whose expression levels were two fold higher in the microvesicles than in SW480 cells  Click here for file
Genes (199): ABL2 ACSL6 AKAP12 ALKBH8 ANLN ANP32A AP2B1 ARHGAP11A ARL14EP ARRDC4 ATAD5 BAG4 BCL2L2 BLZF1 BOLA3 BORA CBX1 CBX3 CCAR1 CCDC18 CCDC34 CCNA2 CDK8 CDKN3 CENPE CENPF CENPI CENPN CEP55 CEP70 CHAC2 CHORDC1 CIT CKAP2L CNOT2 CNOT7 CNTRL COQ3 CRK CRYZL1 DEPDC1 DLGAP5 DNM1L EIF5 EIF5A2 EPC1 ERH ESF1 FAAP24 FABP5 FANCB GAB2 GDF11 GGCT GNG10 GOLGA4 GPATCH4 GTF2H5 H4C15 H4C2 H4C8 HMMR HNRNPA3 HNRNPH3 HOOK1 HOOK2 HTATSF1 HYLS1 IFT46 IFT54 IFT74 IFTAP KIF14 KIF15 KIF1C KIF23 KIF3B KIF4A KIF5B KIZ KLHL23 KLHL8 KNSTRN KRCC1 LYRM2 MDP1 MFHAS1 MIS18A MIX23 MND1 MOSPD2 MPHOSPH10 MPHOSPH9 MRPL42 MSL3 MTF2 MTIF2 MTIF3 MTRES1 MTURN NANOS1 NDC80 NEK2 NEK3 NEMF NET1 NHSL3 NIN NSRP1 NUBPL NUCKS1 NUDT16 NUF2 ORC3 OTUD6B PAK1IP1 PBK PHF20L1 PHKB PHLDB2 PI4K2B PIMREG PIR PLEKHA4 PLEKHN1 POLR3F PRKCQ PRKD3 PRMT3 PRPF40A PRSS33 PSMA4 PTPN2 PURA RAB13 RACGAP1 RAD21 RAD51C RASSF3 RBM25 RBM39 RECQL RHOQ RIDA RIOK2 ROCK1 ROCK2 RUNDC3B RWDD1 SAP18 SCOC SGO2 SH3PXD2A SH3RF2 SHLD2 SKIC3 SLC24A1 SLC25A36 SMIM8 SPA17 SPAG9 SPDL1 SPIN1 SRBD1 SRSF3 SYNJ2BP TAF13 TAF15 TAF9 TAF9B TATDN1 TBC1D31 TCEANC2 TDG TENT4B TERF1 THNSL1 TNPO1 TNPO3 TP53INP2 TRAK2 TRIM44 TTC29 TYW3 UPF2 VTI1B WDR43 WWP1 ZC2HC1A ZNF148 ZNF22 ZNF25 ZNF326 ZNF33B ZNF525 ZNF831 ZNF91 ZNHIT6 ZWINT

Column: 1471-2164-10-556-S10.XLSX-Additional_file_10-Additional_file_10_Specific_primer_pairs_for_RT-PCR
Caption: by UV absorbance at 260/280 nm. Reverse-transcription polymerase chain reaction (RT-PCR) was performed with **10**  Additional file 10Specific primer pairs for RT-PCR. The table shows the primers used in this study  Click here for file
Genes (10): CCNA2 CDK8 CENPE CEP55 CXCR4 KIF15 MYC NEK2 PBK RAB13
